Paper: PMC11116386
Gene lists read by software from the paper's tables and supplementary files (Rummagene). Names were converted to human gene symbols, whatever the organism studied; row order is not kept.

Column: 42003_2024_6243_MOESM2_ESM.pdf-0-Unnamed_0
Genes (8): ABCB11 ABCC3 ABCC4 GAPDH GCLC HMOX1 NQO1 SOD2
